Paper: PMC13634538
Source: Rummagene, which extracts columns of genes from supplementary tables. Genes are given as human symbols even where the study used another organism, and not in the table's order.

Column: mmc2.docx-0-Cytokine
Genes (18): CCL2, CCL5, CCL7, CXCL10, CXCL9, EGF, FGF2, IL10, IL13, IL15, IL17A, IL18, IL4, IL5, IL6, IL6R, IL9, VEGFA

Column: mmc2.docx-1-Cytokine
Genes (17): CCL2, CCL5, CCL7, CXCL10, CXCL9, EGF, FGF2, IL10, IL13, IL15, IL17A, IL18, IL1A, IL4, IL5, IL6, IL9
